Paper: PMC6886501
Gene lists read by software from the paper's tables and supplementary files (Rummagene). Names were converted to human gene symbols, whatever the organism studied; row order is not kept.

Column: supp_gr.248435.119_Supplemental_Table_S6.xlsx-significant_FC_cyto-Unnamed_3
Caption: Supplemental Material
Genes (606): AAGAB, AAK1, AAMP, AAR2, ABAT, ABCC4, ABCF2, ABHD16A, ABRAXAS1, ABT1, ACACA, ACAD8, ACAP1, ACP2, ACSF2, ACSS2, ACTN1, ACTN2, ACYP2, ADA2, ADGRE5, AEBP2, AGAP2, AHCYL2, AK6, AKAP13, AKR1A1, ALCAM, ALDH1A2, ALOX5AP, ANAPC2, ANLN, AP1S2, ARFGAP2, ARFIP2, ARHGAP15, ARHGAP27, ARHGAP45, ARPC3, ASAH1, ASF1B, ASNS, ATAD3B, ATF7, ATP1A3, ATP5MF, ATP6AP2, ATP6V0A1, BAG3, BAK1, BAZ2A, BCAS2, BCAT1, BCLAF1, BCOR, BCS1L, BLOC1S6, BOP1, BRAP, BST1, BTLA, BUB1B, BUD23, BYSL, C11orf98, C12orf75, C9orf78, CAMK4, CAMLG, CAPRIN1, CASP10, CASP2, CASTOR1, CBL, CBLB, CBR4, CBX4, CCDC117, CCDC186, CCDC9, CCM2, CCNB1, CD226, CD28, CD40LG, CD48, CD69, CD82, CDC123, CDC20, CDC40, CDC45, CDK1, CDK2AP2, CELF2, CENPI, CENPM, CEP41, CEP76, CFDP1, CHAF1B, CHCHD2, CHD1, CHEK1, CHURC1, CIP2A, CKS1B, CKS2, CLIP1, CLIP2, CLUH, CNBP, COA7, CORO1B, COX7A2L, CPSF3, CRIPT, CSDE1, CSNK1G1, CSNK1G3, CSTA, CTSB, CTU1, CUEDC2, CXCR4, CYP20A1, CYTH3, DAPK3, DCAF15, DDAH1, DDX11, DDX20, DDX27, DERL1, DES, DGKA, DGLUCY, DHFR, DHPS, DHRS7, DHRS7B, DNAAF5, DNAJA1, DNAJB1, DNAJC9, DNMT1, DNMT3A, DNMT3B, DNTTIP2, DOCK10, DOCK11, DPYD, DSN1, DTL, DTNBP1, DUS3L, DUT, EAPP, ECSIT, EFHD2, EIF1AD, EIF2D, EIF3H, EIF4A2, EIF4B, EMD, EMG1, EML3, ENPP1, EPB41, EPHB2, ERAL1, ERI1, ESYT1, ETHE1, EVL, FAM234B, FAM76B, FANCD2, FANCI, FAR1, FASTKD2, FBXO28, FERMT3, FIP1L1, FKBP1A, FKBP4, FLG, FNTB, FSD1, FUT8, FYN, G3BP2, GAA, GAS2, GBP1, GBP2, GBP5, GEMIN2, GHDC, GIMAP2, GIMAP4, GINS2, GLE1, GLTP, GMFG, GNA13, GNG2, GNL3L, GNPAT, GNS, GOLGA5, GOPC, GRN, GRPEL1, GRSF1, GSDME, GSN, GTF2F1, GTF3A, GTPBP3, GZMA, H6PD, HABP4, HDIP1, HGH1, HIRIP3, HLA-A, HLA-B, HLTF, HMGCL, HMGCS1, HNRNPA3, HNRNPLL, HPCA, HPCAL1, HPF1, HPGD, IFI35, IFIT5, IGF2BP2, IL16, IL2RG, IMPDH1, IMPDH2, INTS6, IP6K1, IPO11, ITGA5, ITK, IVNS1ABP, JAM3, JPH1, JPT1, KBTBD2, KDM5A, KDSR, KIF11, KIFC1, KMT2A, KNSTRN, KPNA4, KRT3, LAMTOR2, LASP1, LAT, LCN1, LCP2, LDLR, LGALS1, LGALS8, LGALS9, LIG1, LIMD2, LIME1, LIMS1, LIMS2, LMAN2, LONP1, LPCAT1, LPCAT2, LPIN1, LPP, LRP8, LRPAP1, LRRC58, LRRFIP2, LYPLA2, MAD2L1, MAP1B, MAP3K20, MAT2A, MCM6, MCM7, MCMBP, METAP2, METTL16, MGAT5, MICAL1, MID1IP1, MIPEP, MIS18A, MIS18BP1, MKLN1, MLF2, MLH1, MNAT1, MORF4L2, MPDU1, MRFAP1, MRPL23, MRPL39, MRTO4, MTHFD1L, MVP, MYADM, MYC, MYH14, MYO1D, MYO7B, NAA50, NAB2, NAXD, NCAPD2, NCAPD3, NCAPH, NCCRP1, NCSTN, NDC80, NDRG1, NDUFA2, NDUFA7, NDUFB1, NDUFB8, NDUFC2, NECAP2, NEDD1, NELFE, NFKB1, NHP2, NKTR, NME4, NMI, NMT2, NOB1, NOP53, NOP9, NOPCHAP1, NPAT, NR2C2, NSFL1C, NSL1, NSMCE4A, NT5C3A, NUDC, NUFIP2, NUP210, NUP214, NUP35, OAS2, OAS3, OAT, ODF2, OGFOD1, OIP5, ORC6, OSTF1, OTUD5, PABPN1, PAF1, PAK1IP1, PALD1, PALM2AKAP2, PARVG, PBK, PBXIP1, PDCD2L, PDLIM1, PDLIM2, PDLIM5, PES1, PFAS, PFDN1, PFN1, PFN2, PGP, PHLDB3, PI4KA, PIAS3, PICALM, PIK3C2B, PITPNM1, PKLR, PKM, PM20D2, PNP, POLA1, POLA2, POLD2, POLD3, POLE2, POLR2H, PPIG, PPIL4, PPM1D, PPP1CC, PPP1R12C, PPP4R1, PPWD1, PRIM1, PRIM2, PRKAR1B, PRKCA, PRKCQ, PRMT7, PRPF18, PRPH, PRR11, PSAT1, PSD4, PSMB10, PSMB5, PSMD12, PTK2B, PTK7, PTOV1, PTPRE, PUS7L, PYCR2, RAB22A, RAB27A, RAB3A, RAB3GAP1, RAB43, RAB5A, RAB8B, RAC2, RAD51, RAD51AP1, RAI1, RAP1A, RASA1, RASAL3, RASSF5, RBM3, RBMS1, RCCD1, RCOR3, RFC3, RFT1, RFTN1, RINT1, RIOK1, RIOK2, RIOX2, RNASET2, RNF149, ROCK1, RRM1, RRM2, S100A10, SAMSN1, SAP30BP, SASH3, SCD, SCD5, SCRN1, SENP2, SEPTIN8, SERPINB8, SFT2D2, SFXN2, SFXN3, SGF29, SH3KBP1, SHFL, SHOC2, SHQ1, SIRT1, SIT1, SIVA1, SKA3, SKAP1, SKP2, SLC1A5, SLC20A1, SLC2A3, SLC30A7, SLC35E1, SLC7A1, SLFN5, SMAD4, SMAD9, SMARCB1, SMC2, SMC4, SMG5, SMIM24, SMU1, SMYD2, SP1, SP110, SPAG5, SPART, SRRT, SRSF4, SRSF8, STAT1, STAT2, STAT3, STAT5B, STING1, STK10, STK4, STX3, STX4, SUV39H2, TACC3, TAGLN2, TAP2, TBC1D10C, TBC1D24, TBC1D5, TBPL1, TELO2, TEX30, TFAM, TFRC, TGS1, TIAL1, TIMELESS, TIMM10, TIMM17A, TIMM21, TIPIN, TLE4, TMBIM6, TMUB2, TNFAIP3, TOLLIP, TOP2B, TP53I3, TPM3, TPP1, TRABD, TRAF3IP3, TRAFD1, TRAIP, TRAP1, TRIM21, TRIP13, TRMT112, TRMT2A, TRMU, TSEN15, TTF1, TUBG2, TUSC3, TYMS, UAP1, UBA7, UBASH3A, UBE2C, UBE2E1, UBE2E3, UBE2H, UBE2S, UBLCP1, UBXN6, UBXN7, UCK2, UHRF1, UNC119, UQCRQ, USP1, USP8, UTP15, VANGL1, VASP, VAV3, VIM, VMP1, VPS39, VPS41, VWA5A, WBP4, WDHD1, WDR11, WDR18, WDR62, WDR73, YBX1, YES1, YIF1B, YPEL5, YTHDC1, YTHDC2, ZC3H18, ZC3HAV1L, ZDHHC13, ZNF292, ZNF444, ZNF555, ZNF638, ZNF865, ZYX

Column: supp_gr.248435.119_Supplemental_Table_S6.xlsx-significant_FC_cyto-Unnamed_4
Caption: Supplemental Material
Genes (632): AAGAB, AAK1, AAMP, AAR2, ABAT, ABCC4, ABCF2, ABHD16A, ABT1, ACACA, ACAD8, ACAP1, ACP2, ACSF2, ACSS2, ACTN1, ACTN2, ACYP2, AEBP2, AGAP2, AGPAT1, AHCYL2, AKAP13, AKR1A1, ALCAM, ALDH1A2, ALOX5AP, ANAPC2, ANLN, AP1S2, ARFGAP2, ARFIP2, ARHGAP15, ARHGAP27, ARPC3, ASAH1, ASF1B, ASNS, ATAD3B, ATF7, ATP1A3, ATP5MF, ATP5MF-PTCD1, ATP6AP2, ATP6V0A1, B2M, BAG3, BAK1, BAZ2A, BCAS2, BCAT1, BCLAF1, BCOR, BCS1L, BIN2, BLOC1S6, BOP1, BRAP, BST1, BTLA, BUB1B, BYSL, C12orf75, C8orf33, C9orf78, CAMK2D, CAMK4, CAMLG, CAPRIN1, CASP10, CASP2, CASTOR1, CBL, CBLB, CBR4, CBX4, CCDC117, CCDC9, CCM2, CCNB1, CD226, CD28, CD40LG, CD48, CD69, CD82, CDC123, CDC20, CDC40, CDC45, CDK1, CDK2AP2, CELF2, CENPI, CENPM, CEP170, CEP41, CEP76, CFDP1, CHAF1B, CHCHD2, CHD1, CHEK1, CHURC1, CKS1B, CKS2, CLIP1, CLIP2, CLUH, CNBP, COA7, CORO1B, COX7A2L, CPSF3, CRIPT, CSDE1, CSNK1G1, CSNK1G3, CSTA, CTSB, CTU1, CUEDC2, CXCR4, CYP20A1, CYTH3, DAPK3, DAXX, DCAF15, DDAH1, DDAH2, DDX11, DDX20, DDX27, DERL1, DES, DGKA, DHFR, DHPS, DHRS7, DHRS7B, DNAAF5, DNAJA1, DNAJB1, DNAJC9, DNMT1, DNMT3A, DNMT3B, DNTTIP2, DOCK10, DOCK11, DOT1L, DPF3, DPYD, DSN1, DTL, DTNBP1, DUS3L, DUT, EAPP, ECSIT, EFHD2, EIF1AD, EIF2D, EIF3H, EIF4A2, EIF4B, EMD, EMG1, EML3, ENPP1, EPB41, EPHB2, ERAL1, ERI1, ESYT1, ETHE1, EVL, FADS1, FAM120A, FAM120B, FAM234B, FAM76B, FANCD2, FANCI, FAR1, FASTKD2, FBL, FBXO28, FERMT3, FIP1L1, FKBP1A, FKBP4, FLG, FMNL1, FSD1, FUT8, FYN, G3BP2, GAA, GAS2, GBP1, GBP2, GBP5, GEMIN2, GGNBP2, GHDC, GIMAP2, GIMAP4, GINS2, GLB1, GLE1, GLTP, GMFG, GNA13, GNG2, GNL3L, GNPAT, GNS, GOLGA5, GOPC, GRN, GRPEL1, GRSF1, GSN, GTF2F1, GTF3A, GTPBP3, GZMA, H6PD, HABP4, HAUS7, HDIP1, HDLBP, HFE, HIRIP3, HLA-A, HLA-B, HLA-C, HLTF, HMGCL, HMGCS1, HNRNPA3, HPCA, HPCAL1, HPF1, HPGD, IFI35, IFIT5, IGF2BP2, IL16, IL2RG, IMPDH1, IMPDH2, INTS6, IP6K1, IPO11, ITGA5, ITK, IVNS1ABP, JAM3, JPH1, KBTBD2, KDM5A, KDSR, KGD4, KIF11, KIFC1, KPNA4, KRT3, LAIR1, LAMTOR2, LASP1, LAT, LCN1, LCP2, LDLR, LGALS1, LGALS8, LGALS9, LIG1, LIMD2, LIME1, LIMS1, LIMS2, LMAN2, LONP1, LPCAT1, LPCAT2, LPIN1, LPP, LRP8, LRPAP1, LRRC58, LRRFIP2, LYPLA2, MAD2L1, MAP1A, MAP1B, MAP3K20, MAT2A, MCM6, MCM7, MCMBP, METAP2, METTL16, MGAT5, MGMT, MICAL1, MID1IP1, MIPEP, MIS18A, MIS18BP1, MKLN1, MLF2, MLH1, MNAT1, MORF4L2, MPDU1, MRFAP1, MRPL23, MRPL39, MRTO4, MTHFD1L, MVP, MYADM, MYC, MYH14, MYO1D, MYO7B, NAA50, NAB2, NAXD, NCAPD2, NCAPD3, NCAPH, NCCRP1, NCEH1, NCOR2, NCSTN, NDC80, NDRG1, NDUFA2, NDUFA3, NDUFA7, NDUFB1, NDUFB8, NECAP2, NEDD1, NFKB1, NHP2, NKTR, NME4, NMI, NMT2, NOB1, NOP53, NOP9, NOPCHAP1, NPAT, NR2C2, NSFL1C, NSL1, NSMCE4A, NUDC, NUDT1, NUFIP2, NUP210, NUP214, NUP35, OAS2, OAS3, OAT, ODF2, OGFOD1, OIP5, ORC6, OSTF1, OTUD5, PABPN1, PAF1, PAK1IP1, PALD1, PALLD, PARVG, PBK, PBXIP1, PDCD2L, PDLIM1, PDLIM2, PDLIM5, PECAM1, PES1, PFAS, PFDN1, PFN1, PFN2, PGP, PHLDB3, PI4KA, PIAS3, PICALM, PIK3C2B, PITPNM1, PKLR, PKM, PLEKHA2, PLOD1, PM20D2, PNP, POLA1, POLA2, POLD2, POLD3, POLE2, POLR2H, PPIG, PPIL4, PPM1D, PPP1CC, PPP1R12C, PPP4R1, PPWD1, PRIM1, PRIM2, PRKAR1B, PRKCA, PRKCD, PRKCQ, PRMT7, PRPF18, PRPH, PRR11, PSAT1, PSD4, PSMB10, PSMB5, PSMB8, PSMD12, PTK2B, PTK7, PTOV1, PTPRE, PUS7L, PYCR2, RAB22A, RAB27A, RAB3A, RAB3GAP1, RAB43, RAB4B, RAB5A, RAB8B, RAC2, RAD51, RAD51AP1, RAI1, RALB, RAP1A, RASA1, RASA2, RASAL3, RASSF5, RBM3, RBMS1, RBMX, RCCD1, RCOR3, REXO4, RFC3, RFT1, RFTN1, RINT1, RIOK1, RIOK2, RNASET2, RNF149, ROCK1, RRM1, RRM2, S100A10, SAMSN1, SAP30BP, SASH3, SCD, SCD5, SCO2, SCRN1, SENP2, SEPTIN1, SERPINB8, SFT2D2, SFXN2, SFXN3, SH3KBP1, SHFL, SHOC2, SHQ1, SIRT1, SIT1, SIVA1, SKA3, SKAP1, SKP2, SLC1A5, SLC20A1, SLC29A1, SLC2A3, SLC30A7, SLC35E1, SLC7A1, SLFN5, SMAD4, SMAD9, SMARCB1, SMC2, SMC4, SMG5, SMU1, SMYD2, SNRNP48, SP1, SP110, SPAG5, SRRT, SRSF4, SRSF8, STAT1, STAT2, STAT3, STAT5B, STEEP1, STING1, STK10, STK4, STX3, STX4, SUV39H2, TACC1, TACC3, TAGLN2, TAP2, TAPBP, TBC1D10C, TBC1D24, TBC1D5, TBPL1, TELO2, TEX30, TFAM, TFRC, TGS1, TIAL1, TIMELESS, TIMM10, TIMM17A, TIMM21, TIPIN, TLE4, TMBIM6, TMUB2, TNFAIP3, TOLLIP, TOP2B, TP53I3, TPM3, TPP1, TRABD, TRAF2, TRAF3IP3, TRAFD1, TRAIP, TRAP1, TRIM21, TRIP12, TRIP13, TRMT112, TRMT2A, TRMU, TSEN15, TTF1, TUBG2, TUSC3, TYMS, UAP1, UBA7, UBASH3A, UBE2C, UBE2E1, UBE2E3, UBE2H, UBE2S, UBLCP1, UBXN6, UBXN7, UCK2, UHRF1, UNC119, UQCRQ, USP1, USP8, UTP15, VANGL1, VASP, VAV3, VIM, VMP1, VPS39, VPS41, VWA5A, WBP4, WDHD1, WDR11, WDR13, WDR18, WDR62, WDR73, YBX1, YES1, YIF1B, YPEL5, YTHDC1, YTHDC2, ZC3H18, ZC3HAV1L, ZDHHC13, ZNF292, ZNF326, ZNF444, ZNF555, ZNF638, ZNF865, ZYX

Column: supp_gr.248435.119_Supplemental_Table_S6.xlsx-significant_FC_nuc-Ensembl_ID
Caption: Supplemental Material
Genes (414): AAK1, ABCF2, ABT1, ACADSB, ACSL3, ACTN1, ACTR3, ACYP1, ADGRE5, ALG8, ALKBH5, AP1G2, APOBEC3D, ARFGAP2, ARFGEF1, ARFIP2, ARHGAP17, ARHGDIB, ARHGEF2, ARPC3, ARRB1, ASCC1, ATAD2, ATAD5, ATL3, ATP6V0C, ATP6V1B1, ATP6V1B2, ATP6V1F, ATRX, ATXN2L, AURKB, BACH2, BAK1, BARD1, BAZ1A, BCL11A, BCL2, BLM, BNIP1, BNIP3L, BRAP, BRCA1, BRD2, BTF3, BUD23, CABIN1, CALML5, CAPRIN1, CBFA2T3, CBX6, CCDC77, CCNA2, CCNB2, CCNE1, CD2, CD40LG, CD48, CDC20, CDCA2, CDCA5, CDCA7, CDCA7L, CDCA8, CDKN1B, CEBPG, CELF2, CENPH, CENPK, CENPU, CEP131, CEP41, CEP72, CERT1, CFDP1, CHAF1B, CHCHD6, CHMP5, CIAO2A, CISD1, CKAP2, CKAP5, CKS1B, CLIC1, CLPTM1, CLTA, CMSS1, CMTM3, CNN2, CNOT6, CNTRL, CORO1A, COX15, COX7C, CRLF3, CRYZL1, CTSA, CTSB, CTSC, CTTN, CWC25, CXCR4, CYB5R1, CYBC1, DAP, DAPK3, DCAF16, DCAF8, DCAKD, DCTN4, DDX21, DDX42, DDX47, DDX49, DDX55, DDX56, DES, DGKA, DHX33, DLX2, DNAH5, DNAJC25-GNG10, DNAJC5, DNMT1, DOCK10, DPF2, DPF3, DPY30, DRG1, DSC1, DSCC1, DYRK1A, EIF4B, EMC6, EML3, ERAP2, ERI3, ESCO2, F2, FBXO22, FGG, FHL3, FIS1, FKBP2, FLG, FLNB, FOSB, G3BP1, GATA2, GATA3, GIMAP2, GINS3, GLS, GLTP, GMFB, GMFG, GMPPA, GNG5, GNL3L, GOLGA2, GRN, GRSF1, GSN, GSTM1, GTPBP3, GZMA, H1-0, H3-3B, HABP2, HELLS, HLA-A, HM13, HMCES, HMGCL, HNRNPC, HNRNPLL, HSDL1, HSPA4L, IGHMBP2, INCENP, IRF2BP1, JADE1, JARID2, KCMF1, KDSR, KIF20A, KIF22, KIF23, KIF4A, KNOP1, KRT13, KRT19, LARP1B, LAT, LEF1, LGALS9, LGALS9C, LIMD2, LIMS1, LIMS2, LMAN1, LRBA, LRCH1, MAFF, MAFK, MAGT1, MAP1A, MARCKS, MBD1, MCM10, MCM2, MCM3, MCM4, MCM5, MCM7, MDP1, MED4, METAP2, METTL15, MFF, MGA, MIS18A, MIS18BP1, MKI67, MKRN3, MLLT10, MMS22L, MORF4L1, MPZL1, MRFAP1, MRM3, MRPL47, MRPL50, MRPL53, MRPS35, MTBP, MTHFR, MYADM, MYBBP1A, MYC, MYO1G, NAA30, NACA, NACAD, NADK2, NDUFA2, NDUFA5, NDUFA7, NDUFB1, NDUFB4, NDUFB5, NDUFB7, NDUFB8, NDUFB9, NDUFC1, NDUFC2, NDUFV3, NEDD4, NEK2, NFATC3, NFKB1, NIFK, NPTN, NSD2, NSDHL, NSRP1, NUCB2, NUDT16L1, NUFIP2, NUP153, PA2G4, PAIP2, PAK4, PALD1, PARP2, PCBP3, PCGF1, PCLAF, PCNA, PDCD2L, PDLIM2, PFKFB2, PFN1, PHC1, PHF20, PI4KB, PIKFYVE, PINX1, PKM, PLEKHF1, PLK1, PNKD, PNP, POC1A, POLD2, POLDIP3, POLR1G, POU4F1, PRC1, PREP, PREPL, PRKAR2B, PRPH, PSMB5, PSMD8, PSMG3, PTBP2, PTMS, RAB8B, RAC2, RACGAP1, RAD18, RAP1B, RBM19, RDX, RIF1, RIOX2, RNF14, RNF168, RNF169, RNF25, RNF7, RPL29, RPS10, RPS10-NUDT3, RPS6KB2, RPSA, RRAGD, RRP36, RTN4, S100A11, SAMD4B, SASH3, SATB1, SDAD1, SEC63, SELENOT, SETDB1, SFXN1, SGO2, SGPL1, SH3GLB2, SHFL, SIT1, SLBP, SLC25A3, SLC38A2, SLFN5, SLIT1, SNF8, SNUPN, SOX11, SPOUT1, SRPK2, SS18L2, SSNA1, STK10, STK38, STX17, SUV39H1, TAGLN3, TAP2, TBPL1, TBPL2, TCF12, TFDP1, TIMM13, TIMM8B, TIMM9, TMED3, TMED9, TMEM209, TMEM43, TMOD2, TMUB1, TMX1, TNFAIP3, TOR1AIP1, TPM1, TPX2, TRIM33, TTI2, TUT7, TWF2, TXNRD1, UBAC2, UBE2C, UBE2N, UBE2S, UHRF1, UHRF2, UIMC1, UTP18, VAMP5, VIM, VPS37B, WAS, WBP1, WDCP, WDR76, XPOT, YPEL5, ZC3H13, ZC3H15, ZDHHC13, ZNF106, ZNF219, ZNF28, ZNF385B, ZNF513, ZNF593, ZNF830, ZNRD2, ZW10

Column: supp_gr.248435.119_Supplemental_Table_S6.xlsx-significant_FC_nuc-Gene_Symbol
Caption: Supplemental Material
Genes (459): AAK1, AATF, ABCF2, ABT1, ACADSB, ACSL3, ACTN1, ACTR3, ACYP1, ADGRE5, AGPAT1, ALG8, ALKBH5, AP1G2, APOBEC3D, APOL2, ARFGAP2, ARFGEF1, ARFIP2, ARHGAP17, ARHGDIB, ARHGEF2, ARPC3, ARRB1, ASCC1, ATAD2, ATAD5, ATL3, ATP6V0C, ATP6V1B1, ATP6V1B2, ATP6V1F, ATRX, ATXN2L, AURKB, BACH2, BAK1, BARD1, BAZ1A, BCL11A, BCL2, BDH1, BIRC5, BLM, BNIP1, BNIP3L, BRAP, BRCA1, BRD2, BTF3, CABIN1, CALML5, CAPRIN1, CBFA2T3, CBX6, CCDC77, CCNA2, CCNB2, CCNE1, CD2, CD40LG, CD48, CDC20, CDCA2, CDCA5, CDCA7, CDCA7L, CDCA8, CDKN1B, CEBPG, CELF2, CENPF, CENPH, CENPK, CENPU, CEP131, CEP41, CEP72, CEP97, CERT1, CFDP1, CHAF1A, CHAF1B, CHCHD6, CHMP5, CIAO2A, CISD1, CKAP2, CKAP5, CKS1B, CLIC1, CLPTM1, CLTA, CMSS1, CMTM3, CNN2, CNOT6, CNTRL, CORO1A, COX15, COX7C, CRLF3, CRYZL1, CTSA, CTSB, CTSC, CTTN, CWC25, CXCR4, CYB5R1, CYBC1, DAP, DAPK3, DCAF16, DCAF8, DCAKD, DCP2, DCTN4, DDAH2, DDX21, DDX42, DDX47, DDX49, DDX55, DDX56, DES, DGKA, DHX33, DLX2, DNAH5, DNAJC5, DNMT1, DOCK10, DPF2, DPF3, DPY30, DRG1, DSC1, DSCC1, DYRK1A, EIF4B, EMC6, EML3, ERAP2, ERI3, ESCO2, F2, F8A3, FBXO22, FGG, FHL3, FIS1, FKBP2, FLG, FLNB, FOSB, G3BP1, GATA2, GATA3, GIMAP2, GIMAP5, GINS3, GLB1, GLS, GLTP, GMFB, GMFG, GMPPA, GNG5, GNL3L, GOLGA2, GPATCH4, GRN, GRSF1, GSN, GSTM1, GTPBP3, GZMA, H1-0, H2BC13, H2BC17, HABP2, HELLS, HFE, HLA-A, HLA-C, HM13, HMGCL, HNRNPC, HSDL1, HSPA4L, IGHMBP2, INCENP, IREB2, IRF2BP1, JADE1, JARID2, KCMF1, KDSR, KIAA1143, KIF18B, KIF20A, KIF20B, KIF22, KIF23, KIF4A, KNOP1, KRT13, KRT19, LARP1B, LASP1, LAT, LEF1, LGALS9, LGALS9C, LIMD2, LIMS1, LIMS2, LMAN1, LMO7, LRBA, LRCH1, MAFF, MAFK, MAGT1, MAP1A, MAP1LC3A, MAP2K3, MARCKS, MARK3, MBD1, MBOAT7, MCM10, MCM2, MCM3, MCM4, MCM5, MCM7, MDP1, ME3, MED4, METAP2, METTL15, MFF, MGA, MIS18A, MIS18BP1, MKI67, MKRN3, MLLT10, MMS22L, MORF4L1, MPZL1, MRFAP1, MRPL47, MRPL50, MRPL53, MRPS18A, MRPS21, MRPS35, MT-ATP6, MT-ATP8, MT-ND6, MTBP, MTHFR, MYADM, MYBBP1A, MYC, MYEF2, MYO1G, MYO9B, NAA30, NACA, NACAD, NADK2, NDE1, NDUFA2, NDUFA5, NDUFA7, NDUFB1, NDUFB4, NDUFB5, NDUFB7, NDUFB8, NDUFB9, NDUFC1, NDUFV3, NEDD4, NEK2, NFATC3, NFKB1, NIFK, NPTN, NSDHL, NSRP1, NUCB2, NUDT16L1, NUFIP2, NUP153, PA2G4, PAIP2, PAK4, PALD1, PALLD, PANK4, PARP2, PCBP3, PCGF1, PCLAF, PCM1, PCNA, PDCD2L, PDLIM2, PFKFB2, PFN1, PHC1, PHF20, PI4KB, PIKFYVE, PINX1, PKM, PLEKHF1, PLK1, PNKD, PNP, POC1A, POLD2, POLDIP3, POLR1D, POLR1G, POU4F1, PPP1R18, PRC1, PREP, PREPL, PRKAR2B, PRPH, PSMB5, PSMD8, PSMG3, PTBP2, PTMS, PUF60, RAB8B, RAC2, RACGAP1, RAD18, RAP1B, RBM19, RDX, RIF1, RNF14, RNF168, RNF169, RNF25, RNF7, RPL29, RPS10, RPS10-NUDT3, RPS6KB2, RPSA, RRAGD, RRN3, RRP36, RTN4, S100A11, SAMD1, SAMD4B, SASH3, SATB1, SDAD1, SEC63, SEPTIN1, SETDB1, SFXN1, SGPL1, SH3GLB2, SHFL, SIT1, SLBP, SLC25A3, SLC38A2, SLFN5, SLIT1, SMIM24, SNAP29, SNF8, SNUPN, SOX11, SPOUT1, SRPK1, SRPK2, SS18L2, SSNA1, STK10, STK38, STX17, SURF4, SUV39H1, TAGLN3, TAP2, TBPL1, TBPL2, TCF12, TCF7, TFDP1, TIMM13, TIMM8B, TIMM9, TMED3, TMED9, TMEM209, TMEM43, TMOD2, TMUB1, TMX1, TNFAIP3, TOP2A, TOR1AIP1, TPM1, TPX2, TRAPPC4, TRIM33, TTI2, TUT7, TWF2, TXNRD1, UBAC2, UBE2C, UBE2N, UBE2S, UHRF1, UHRF2, UIMC1, USP10, USP36, UTP18, VAMP5, VIM, VPS37B, WAS, WBP1, WDCP, WDR76, XPOT, YIPF5, YPEL5, ZC3H13, ZC3H15, ZDHHC13, ZNF106, ZNF219, ZNF28, ZNF385B, ZNF513, ZNF593, ZNF830, ZNRD2, ZW10

Column: supp_gr.248435.119_Supplemental_Table_S6.xlsx-ONLY_cytoplasmic-Ensembl_Gene_ID
Caption: Supplemental Material
Genes (248): ACAP3, ACP1, AIG1, AMMECR1, AP1S2, ARL15, ARL6, ARMCX3, ARNT, ASPH, ATL2, ATP11C, BAG3, BAG4, BLOC1S1, BLOC1S2, BLOC1S3, BLOC1S6, BORCS6, BRAF, BUB1B, C11orf68, C17orf75, C1orf50, C2orf69, C9orf40, CALU, CASP10, CAST, CCDC186, CCDC51, CCNDBP1, CD63, CDC37L1, CDK12, CEP76, CHMP4A, CLGN, CLIP1, CLIP2, COA4, COQ9, CSTA, CTU1, CYSTM1, DBNL, DENND6A, DEPDC1B, DLGAP4, DNM1L, DOK2, DPM3, DTWD2, EBAG9, ECSIT, EDEM3, EEF1D, EIF4EBP2, ELP6, ENO3, EPN1, ERICH1, EXOC1, FABP6, FADD, FAH, FAM234B, FAS, FBXL12, FCHO1, FLYWCH2, GALK2, GALNS, GBA1, GCC2, GFM1, GIMAP6, GIMAP7, GNPDA2, GOLGA4, GOLGA5, GOLM2, GPAT3, GRK3, HDDC3, HEATR5B, HEATR6, HECTD3, HEXIM2, HSF1, IRAK4, ITGA5, IVL, JAM3, KCTD9, KIF3B, KRT3, KTI12, KYAT1, LCN1, LGMN, LIN7A, LPCAT2, LPCAT4, LRRC1, LYRM7, MAP2K6, MAP3K7, MAPK11, MAPK8IP3, MAPRE3, MAT1A, MCFD2, MCRIP1, MED21, METTL21A, MICU2, MLYCD, MRPL49, MRPS26, MTCL2, MVB12A, MZT1, NAA38, NAB2, NADK, NAF1, NAP1L1, NCCRP1, NDRG2, NDUFAF4, NEDD9, NIBAN2, NSFL1C, NSMAF, NUDT15, ODR4, ORMDL3, OXNAD1, PACC1, PAK1, PANK2, PARP10, PARP14, PARS2, PCBD1, PDCL2, PEDS1, PEX19, PHLDB3, PIK3CB, PIP4K2C, PITPNM1, PLCH1, PLSCR1, PLXNA1, PPIP5K1, PPM1L, PPP1R12C, PRCP, PRR11, PTDSS2, PTK2, PTOV1, QSOX2, RAC3, RALGAPA1, RANBP10, RBCK1, REPIN1, RETREG1, RICTOR, RIPK3, RMDN1, RNASET2, RNF149, RNF181, RNF31, SCAMP4, SCLY, SCRN3, SEMA4D, SEPTIN2, SERBP1, SEZ6L2, SFT2D2, SFXN2, SFXN4, SGTB, SHQ1, SKA3, SLC19A1, SLC35A1, SLC35F6, SLC5A6, SMG1, SMIM13, SMIM24, SMIM7, SNX4, SPINT1, STARD4, STX3, STX6, STX7, STX8, SYAP1, SYNRG, TACC3, TAMM41, TAOK1, TBC1D2B, TBCC, TCEAL3, TIMM17A, TK1, TLE5, TLK1, TMCC3, TMEM41B, TNIP1, TRAF5, TRAPPC10, TRAPPC2, TRIAP1, TRIP11, TRIP6, TRIT1, TRPV2, TSEN15, TVP23C-CDRT4, TYW1, UBE2E2, UBE2G2, UBL7, UQCRH, USP1, VAMP7, VMP1, WDR81, XRCC3, YIPF6, ZDHHC20, ZFYVE19, ZNF555, ZNG1B, ZWILCH, ZYG11B

Column: supp_gr.248435.119_Supplemental_Table_S6.xlsx-ONLY_cytoplasmic-Gene_Symbol
Caption: Supplemental Material
Genes (259): ACAP3, ACP1, AIG1, AMMECR1, AP1S2, ARL15, ARL6, ARMCX3, ARNT, ASPH, ATL2, ATP11C, ATP7A, BAG3, BAG4, BLOC1S1, BLOC1S2, BLOC1S3, BLOC1S6, BRAF, BUB1B, C11orf68, C17orf75, C1orf50, C2orf69, C9orf40, CALU, CASP10, CAST, CCDC51, CCNDBP1, CD63, CDC37L1, CDK12, CEP76, CHMP4A, CLCC1, CLGN, CLIP1, CLIP2, COA4, COQ9, CREBBP, CSTA, CTU1, CYSTM1, DBNL, DENND6A, DEPDC1B, DLGAP4, DNM1L, DOK2, DPM3, DTWD2, EBAG9, ECSIT, EDEM3, EEF1D, EIF4EBP2, ELP6, ENO3, EPN1, ERICH1, EXOC1, FABP6, FADD, FAH, FAM234B, FAS, FBXL12, FCHO1, FDX2, FLYWCH2, GALK2, GALNS, GBA1, GCC2, GFM1, GGNBP2, GIMAP6, GIMAP7, GNPDA2, GOLGA4, GOLGA5, GOLM2, GPAT3, HAUS7, HDDC3, HEATR5B, HEATR6, HECTD3, HEXIM2, HLA-C, HLA-E, HSF1, IRAK4, ISCA1, ITGA5, ITPK1, IVL, JAM3, KCTD9, KIF21A, KIF3B, KRT3, KTI12, LAIR1, LCN1, LGMN, LIN7A, LIN7B, LPCAT2, LPCAT4, LRRC1, LYRM7, MAP2K6, MAP3K7, MAPK11, MAPK8IP3, MAPRE3, MAT1A, MCFD2, MED21, METTL21A, MLYCD, MRPL49, MRPS26, MT-CO3, MT-ND3, MTCL2, MVB12A, MZT1, NAA38, NAB2, NADK, NAF1, NAP1L1, NCCRP1, NDRG2, NDUFAF4, NEDD9, NIBAN2, NSFL1C, NSMAF, NUDT15, ORMDL3, OXNAD1, PACC1, PAK1, PANK2, PARP10, PARP14, PARS2, PCBD1, PDCL2, PELI2, PEX19, PHLDB3, PIK3CB, PIP4K2C, PITPNM1, PLCH1, PLSCR1, PLXNA1, PPIP5K1, PPM1L, PPP1R12C, PRCP, PRR11, PRRC2B, PSMD4, PTDSS2, PTK2, PTOV1, QSOX2, RAC3, RALGAPA1, RANBP10, RBCK1, REPIN1, RICTOR, RIPK3, RMDN1, RNASET2, RNF149, RNF181, RNF31, RRM2B, SCAMP4, SCLY, SCRN3, SELENOF, SEMA4D, SERBP1, SEZ6L2, SFT2D2, SFXN2, SFXN4, SGTB, SHQ1, SKA3, SLC19A1, SLC35A1, SLC35F6, SLC5A6, SMG1, SMIM7, SNX4, SPINT1, STARD4, STX3, STX6, STX7, STX8, SURF2, SYAP1, SYNRG, TACC3, TAMM41, TAOK1, TBC1D2B, TBCC, TCEAL3, TGOLN2, TIMM17A, TK1, TLE5, TLK1, TMCC3, TMEM245, TMEM41B, TNIP1, TRAF5, TRAPPC10, TRAPPC2, TRIAP1, TRIP11, TRIP6, TRIT1, TRPV2, TSEN15, TVP23C-CDRT4, TYW1, UBE2E2, UBE2G2, UBL7, UQCRH, USP1, VAMP7, VMP1, WDR81, XRCC3, YIPF6, ZDHHC20, ZFYVE19, ZNF555, ZNG1B, ZWILCH, ZYG11B

Column: supp_gr.248435.119_Supplemental_Table_S6.xlsx-ONLY_nuclear-Ensembl_Gene_ID
Caption: Supplemental Material
Genes (134): ADGRE5, AFTPH, ANAPC13, ANKRD11, APOBEC3C, APOBEC3D, APOC3, ARHGEF11, ATF1, BAHD1, BCL7C, BCLAF3, BNIP3L, BRCA1, C2CD3, C5orf24, CBFA2T3, CBX2, CCDC71, CCNB2, CCNE1, CDC26, CDYL, CDYL2, CEBPE, CEBPG, CEP63, CEP95, COG2, COQ6, CSNK1E, DBN1, DLX2, DNMT3B, DROSHA, EFR3A, EGR2, F2, FGG, GATA2, GATAD1, GEMIN8, GFI1, GKAP1, H2BC4, HMGN3, HNRNPC, IKZF5, INO80B, INO80E, JADE2, JRKL, JUND, KCTD18, KLF12, KMT2A, LARP1B, LEF1, MAFF, MAFG, MAP3K20, MATR3, MBD1, MKRN3, MLLT10, MTA1, MYBL2, NAA38, NDUFV3, NFATC3, NFIX, NSD2, NXT1, OR4E2, OTX1, PCBP2, PCGF1, PHF1, PIBF1, POLDIP3, POLR1G, POMZP3, POU3F1, POU3F2, PPHLN1, RBM10, RC3H2, RPP25L, SCMH1, SEMA7A, SENP5, SERPINB12, SIRT7, SLF2, SLIT1, SP140, SP4, SPICE1, SRGN, TBC1D31, TBPL2, TCF4, TCOF1, TEFM, TFAP2C, TIGD2, TMEM209, TNRC18, TOPORS, TRAPPC14, TRO, UBAC2, UBN2, UQCC6, YBX3, ZC3H4, ZFP64, ZKSCAN4, ZNF174, ZNF202, ZNF219, ZNF250, ZNF260, ZNF28, ZNF32, ZNF385B, ZNF446, ZNF507, ZNF516, ZNF579, ZNF654, ZNF664, ZNF830, ZRSR2

Column: supp_gr.248435.119_Supplemental_Table_S6.xlsx-ONLY_nuclear-Gene_Symbol
Caption: Supplemental Material
Genes (145): ADAR, ADGRE5, AFTPH, ANAPC13, ANKRD11, APOBEC3C, APOBEC3D, APOC3, ARHGEF11, ATF1, BAHD1, BCL7C, BCLAF3, BNIP3L, BRCA1, C2CD3, C5orf24, CBFA2T3, CBX2, CCDC71, CCNB2, CCNE1, CDC26, CDYL, CDYL2, CEBPE, CEBPG, CEP63, CEP95, CLK2, COG2, COQ6, DBN1, DLX2, DNMT3B, DROSHA, EFR3A, EGR2, F2, FGG, GATA2, GATAD1, GEMIN8, GFI1, GKAP1, H2BC13, HDAC7, HMGN3, HNRNPC, IKZF5, ING1, INO80B, INO80E, JRKL, JUND, KAT6B, KCTD18, KLF12, KMT2A, LARP1B, LEF1, MAFF, MAFG, MATR3, MBD1, MKRN3, MLLT10, MTA1, MYBL2, MYEF2, NDUFV3, NFATC3, NFIX, NSD2, NXT1, OR4E2, ORAI1, OTX1, PALM2AKAP2, PCBP2, PCGF1, PHF1, PHF14, PHF21A, PIBF1, POLDIP3, POLR1G, POMZP3, POU3F1, POU3F2, PPHLN1, PRPF40A, PRR3, RBM10, RC3H2, RPP25L, SCMH1, SEMA7A, SENP5, SERPINB12, SETX, SIRT7, SLIT1, SP140, SP4, SPICE1, SRGN, TBC1D31, TBPL2, TCF4, TCOF1, TEFM, TFAP2C, TIGD2, TMEM209, TNRC18, TOPORS, TRAPPC14, TRO, UBAC2, UBN2, UQCC6, UTRN, ZFP64, ZKSCAN4, ZMYND8, ZNF174, ZNF202, ZNF219, ZNF250, ZNF260, ZNF28, ZNF286A, ZNF32, ZNF385B, ZNF446, ZNF462, ZNF496, ZNF507, ZNF516, ZNF579, ZNF654, ZNF664, ZNF830, ZRSR2

Column: supp_gr.248435.119_Supplemental_Table_S6.xlsx-nucleo-cytoplasmic_shuttling-Ensembl_ID
Caption: Supplemental Material
Genes (39): APOBEC3D, BCLAF1, CIAO2A, CMTM3, ECSIT, ENPP7, FIP1L1, GPATCH1, JPH1, KCTD9, LEF1, MARCHF6, MAU2, MID1IP1, MTHFS, MYC, NEK2, PDLIM2, PHF20L1, POU4F1, PRR11, PTOV1, RAB5A, RNF149, RPS6KB2, SDF2, SON, SP2, TACC3, TAF8, TBC1D24, TIPIN, TOX, TRIT1, WBP4, ZFAND5, ZFP1, ZNF219, ZNF385B

Column: supp_gr.248435.119_Supplemental_Table_S6.xlsx-nucleo-cytoplasmic_shuttling-Gene_Symbol
Caption: Supplemental Material
Genes (46): APOBEC3D, BCLAF1, CIAO2A, CMTM3, DOT1L, ECSIT, ENPP7, FIP1L1, GPATCH1, HLA-C, JPH1, KCTD9, KGD4, LEF1, MARCHF6, MARK3, MAU2, MID1IP1, MLLT6, MT-ND2, MTHFS, MYC, NEK2, PDLIM2, PHF20L1, PLEKHA7, POU4F1, PRR11, PTOV1, RAB5A, RNF149, RPS6KB2, SDF2, SON, SP2, TACC3, TAF8, TBC1D24, TIPIN, TOX, TRIT1, WBP4, ZFAND5, ZFP1, ZNF219, ZNF385B

Column: supp_gr.248435.119_Supplemental_Table_S7.xlsx-proteoforms-Unnamed_4
Caption: Supplemental Material
Genes (263): ACIN1, ACP1, ADAR, ALKBH5, ANKRD28, AP1S2, API5, APOBEC3D, ARFGAP1, ARFIP1, ARHGAP45, ASCC1, ATE1, ATG4B, ATRX, ATXN2L, AURKB, BABAM2, BAZ1A, BCAT1, BCCIP, BCLAF1, BID, BNIP1, BROX, BTF3, BZW1, C12orf43, CALU, CAMK2G, CAMLG, CASP7, CBFB, CCDC12, CCNK, CDK5RAP3, CDKAL1, CENPV, CEP97, CHD3, CHURC1, CKAP5, CLASP2, CLIP1, CLUH, CNBP, COPZ1, CPNE1, CRLF3, CRYL1, CRYZ, CYFIP2, DAD1, DBN1, DBNL, DCTN2, DCTN4, DDX3Y, DDX42, DHX30, DNAJB12, DNM1, DNM1L, DNM2, DNMT1, DNMT3B, DOCK10, DPF3, DSC1, EED, EEF1D, EIF2B4, EIF4G1, EIF4H, ENO1, EPB41L2, ESYT1, ESYT2, ETFB, EXOC1, FAH, FANCD2, FDPS, FIP1L1, FMR1, FUBP1, G3BP2, GAMT, GANAB, GATD1, GFM1, GIGYF2, GINS3, GLS, GLYR1, GMPPA, GORASP2, GPI, GPS1, HCFC1, HDGFL2, HDHD5, HLA-C, HMGA1, HNRNPA2B1, HNRNPA3, HNRNPC, HNRNPD, HNRNPDL, HNRNPK, HNRNPUL1, IKZF1, IMMT, KRAS, KTN1, LASP1, LAT, LEF1, LIMA1, LMO7, LRBA, MACF1, MAGOH, MAP1A, MAP3K20, MAP4K4, MAPK14, MATR3, MBD1, MBD4, METAP2, MIEN1, MKI67, MTA1, MTPAP, MYEF2, MYH10, NAP1L1, NAPG, NASP, NCAPG2, NCOA5, NDUFV3, NIF3L1, NIT1, NPM1, NRBP1, NSFL1C, NUCB2, NUDT16L1, NUDT4, NUMA1, NUP153, NUP214, P4HA1, PAK1, PCBP2, PCF11, PCM1, PCYT2, PDIA6, PDLIM5, PFN2, PGAM5, PHF1, PHF14, PHF20L1, PHIP, PI4KB, PKM, PML, POLDIP3, POLR1D, POLR1G, PPHLN1, PPIA, PPIL2, PPME1, PPP1R12A, PRCP, PRPF40A, PRRC1, PSAT1, PSMB5, PSMC1, PSMD11, PSMD12, PSMD4, PSMD6, PTBP2, PTPA, RAB6A, RABGAP1L, RABL6, RALY, RANBP3, RAP1GDS1, RASSF5, RBBP4, RBM10, RBMX, RPL31, RPS24, RTCA, RTN4, SAAL1, SEC31A, SERBP1, SFSWAP, SH3GLB2, SLC25A3, SLTM, SMARCB1, SMARCD1, SMPD4, SON, SP110, SP140L, SPTAN1, SPTLC1, SRPK1, SRRM1, STAU1, STIP1, STMN1, STRN3, SUGT1, SWAP70, SYNCRIP, TAMM41, TBC1D15, TCEA1, TCOF1, TDP2, THOC2, TIA1, TIAL1, TIMCC, TMA16, TMEM209, TMPO, TNFAIP3, TOP2B, TPD52L2, TPM1, TPM2, TPX2, TRAPPC12, TRIM33, TRIP12, TXNRD1, UBTF, UBXN1, UHRF1, VAMP7, VMA21, XRN2, YBX3, ZC3H13, ZMYND8, ZNF326, ZNF384, ZRANB2

Column: supp_gr.248435.119_Supplemental_Table_S7.xlsx-proteoforms-Unnamed_5
Caption: Supplemental Material
Genes (259): ACIN1, ACP1, ADAR, ALKBH5, ANKRD28, AP1S2, API5, APOBEC3D, ARFGAP1, ARFIP1, ASCC1, ATE1, ATG4B, ATRX, ATXN2L, AURKB, BAZ1A, BCAT1, BCCIP, BCLAF1, BID, BNIP1, BROX, BTF3, BZW1, C12orf43, CALU, CAMK2G, CAMLG, CASP7, CBFB, CCDC12, CCNK, CDK5RAP3, CDKAL1, CENPV, CEP97, CHD3, CHURC1, CKAP5, CLASP2, CLIP1, CLUH, CNBP, COPZ1, CPNE1, CRLF3, CRYL1, CRYZ, CYFIP2, DAD1, DBN1, DBNL, DCTN2, DCTN4, DDX3Y, DDX42, DHX30, DNAJB12, DNM1, DNM1L, DNM2, DNMT1, DNMT3B, DOCK10, DPF3, DSC1, EED, EEF1D, EIF2B4, EIF4G1, EIF4H, ENO1, EPB41L2, ESYT1, ESYT2, ETFB, EXOC1, FAH, FANCD2, FDPS, FIP1L1, FMR1, FUBP1, G3BP2, GAMT, GANAB, GFM1, GIGYF2, GINS3, GLS, GLYR1, GMPPA, GORASP2, GPI, GPS1, HCFC1, HDHD5, HLA-C, HMGA1, HNRNPA2B1, HNRNPA3, HNRNPC, HNRNPD, HNRNPK, HNRNPR, HNRNPUL1, IKZF1, IMMT, KRAS, KTN1, LASP1, LAT, LEF1, LIMA1, LMO7, LRBA, MACF1, MAGOH, MAP1A, MAP4K4, MAPK14, MATR3, MBD1, MBD4, METAP2, MIEN1, MKI67, MTA1, MTPAP, MYEF2, MYH10, NAP1L1, NAPG, NASP, NCAPG2, NCOA5, NDUFV3, NIF3L1, NIT1, NPM1, NRBP1, NSFL1C, NUCB2, NUDT16L1, NUMA1, NUP153, NUP214, P4HA1, PAK1, PALM2AKAP2, PCBP2, PCF11, PCM1, PCYT2, PDIA6, PDLIM5, PFN2, PGAM5, PHF1, PHF14, PHF20L1, PHIP, PI4KB, PKM, PML, POLDIP3, POLR1D, POLR1G, PPHLN1, PPIA, PPIL2, PPME1, PPP1R12A, PRCP, PRPF40A, PRR3, PRRC1, PSAT1, PSMB5, PSMC1, PSMD11, PSMD12, PSMD4, PSMD6, PTBP2, PUF60, RAB6A, RABGAP1L, RABL6, RALY, RANBP3, RAP1GDS1, RASSF5, RBBP4, RBM10, RBMX, RPL31, RPS24, RTCA, RTN4, SAAL1, SEC31A, SERBP1, SFSWAP, SH3GLB2, SLC25A3, SLTM, SMARCB1, SMARCD1, SMPD4, SON, SP110, SP140L, SPTAN1, SPTLC1, SRPK1, SRRM1, STAU1, STIP1, STMN1, STRN3, SUGT1, SWAP70, SYNCRIP, TAMM41, TBC1D15, TBCE, TCEA1, TCOF1, TDP2, THOC2, TIA1, TIAL1, TIMCC, TMA16, TMEM209, TMPO, TNFAIP3, TOP2B, TPD52L2, TPM1, TPM2, TPX2, TRAPPC12, TRIM33, TRIP12, TXNRD1, UBTF, UBXN1, UHRF1, VAMP7, VMA21, XRN2, ZC3H13, ZMYND8, ZNF326, ZNF384, ZRANB2
